Source: Rummagene, which extracts columns of genes from supplementary tables. Genes are given as human symbols even where the study used another organism, and not in the table's order.

Genes (5): CD82, CRYBG1, DENND2B, MMP11, SDCBP
Column: BLOODA_ADV-2023-010398-mmc1.xlsx-Index-Ahmad_et_al_Blood_Advances_Index_of_Supplementary_Tables
Caption: Supplemental Tables

Paper: PMC10711191
